Paper: PMC10584689
Gene lists read by software from the paper's tables and supplementary files (Rummagene). Names were converted to human gene symbols, whatever the organism studied; row order is not kept.

Column: 41594_2023_1067_MOESM3_ESM.xlsx-Table_1-Supplementary_Table_1
Caption: Guide sequences for each gene disruption can be found in Supplementary Table **1**  Supplementary Tables 1–3
Genes (20): BLM BRCA1 BRCA2 DCLRE1A DCLRE1B ERCC1 ERCC4 FAN1 FANCA FANCD2 FEN1 MAD2L2 MUS81 RAD51C RAD54L REV1 SLX4 XPA XRCC2 XRCC3
